Paper: PMC2567077
Source: Rummagene, which extracts columns of genes from supplementary tables. Genes are given as human symbols even where the study used another organism, and not in the table's order.

Column: 6604660a.nxml--Unnamed_0
Caption: and the expression of PTEN (P=0.002), Sam68 (P=0.0008), MAPK (P=0.01), and phosphorylated MAPK (P=0.001; **Table 4**)  Correlations between immunohistochemically assessed markersHER3HER4PTK6PTENSam68MAPKP-MAPKERPrR
Genes (5): ERBB3, ERBB4, KHDRBS1, PTEN, PTK6
